Paper: PMC11670052
Gene lists read by software from the paper's tables and supplementary files (Rummagene). Names were converted to human gene symbols, whatever the organism studied; row order is not kept.

Column: crc-24-0294_supplementarygenetable_s1_suppst1.xlsx-SupplementaryGeneTableS1-Gene
Genes (35): ABRAXAS1, ARID1A, ARID2, B2M, BCORL1, BRAF, BRCA1, BRCA2, CBL, CDK12, CDKN1A, CHEK2, DNMT3A, EGFR, FANCA, FGFR2, KDM5C, KDM6A, LZTR1, NF1, NF2, NRAS, NRG1, PIK3C3, PIK3CA, PTCH1, PTEN, PTPRD, RAD51C, RB1, SMC1A, TP53, TRAF7, TSC1, ZBTB7A
